Source: Rummagene, which extracts columns of genes from supplementary tables. Genes are given as human symbols even where the study used another organism, and not in the table's order.

Genes (31): ALX4 AR ATF1 AUTS2 BCKDHA CENPW CRHR1 DIP2B DMAC2 EBF1 FAM53B FAM9B HDAC4 HDAC9 IRF4 LHPP LRMDA MAP3K14 MAPT MRTFB NSF PLEKHM1 RPLP1 RSPO2 SETBP1 SPAG17 TARDBP TTC27 WNT10A WNT3 ZC4H2
Column: ncomms14694-s4.xlsx-SupplementaryData3-REPORTED_GENE_S
Caption: Supplementary Data 3Shared genetic determinants between MPB and other human traits. MPB SNP - MPB lead SNP; GWAS SNP - reported GWAS SNP; CHR - chromosome, BP - base pair; EA - effect allele; OR - odds ratio; BETA - effect size; CI - confidence interval; MPB EA GWAS SNP - effect allele of GWAS SNP in MPB meta-analysis; LD - linkage desequilibrium; NR- not reported; + - MPB risk increasing allele increases risk for reported phenotype; - - MPB risk increasing allele decreases risk for reported phenotype

Paper: PMC5344973
